Paper: PMC3883986
Gene lists read by software from the paper's tables and supplementary files (Rummagene). Names were converted to human gene symbols, whatever the organism studied; row order is not kept.

Column: nihms490515.nxml--Nearest_gene
Caption: **Table 2**  SNP and corresponding risk alleles used to calculate genetic risk score (GRS) based on Speltiotes et al, 2010NRXN3BDNFGNPDA2LRRN6CPRKD1GPRC5BCADM2SLC39A8TNNI3KPTBP2FTONUDT3FLJ35779MAP2K5QPCTLNEGR1TMEM18LRP1BKCTD15TMEM160MTCH2MTIF3ZNF608RPL27ASEC16BMC4RRBJFAIM2SH2B1FANCLETV5TFAP2B
Genes (31): BDNF, CADM2, DNAJC27, ETV5, FAIM2, FANCL, FTO, GNPDA2, GPRC5B, KCTD15, LINGO2, LRP1B, MAP2K5, MC4R, MTCH2, MTIF3, NEGR1, NRXN3, NUDT3, PRKD1, PTBP2, QPCTL, RPL27A, SEC16B, SH2B1, SLC39A8, TFAP2B, TMEM160, TMEM18, TNNI3K, ZNF608
